Paper: PMC11012008
Gene lists read by software from the paper's tables and supplementary files (Rummagene). Names were converted to human gene symbols, whatever the organism studied; row order is not kept.

Column: cells-13-00584.nxml-Table_1-Cytokine
Genes (21): EGF IFNL1 IL10 IL11 IL13 IL15 IL17A IL18 IL1B IL2 IL22 IL26 IL27 IL3 IL31 IL4 IL5 IL6 IL7 IL9 PDGFRB
